Paper: PMC8324683
Gene lists read by software from the paper's tables and supplementary files (Rummagene). Names were converted to human gene symbols, whatever the organism studied; row order is not kept.

Column: main.nxml--Gene
Caption: the PNPLA3, transmembrane 6 superfamily member 2 (TM6SF2), and glucokinase regulatory protein (GCKR) genes (**Table 1**)  Studies targeting specific genetic polymorphisms and large epidemiological genome-wide association studies, which evaluated the association of gene variants with histological severity of human NAFLDPNPLA3rs2294918 G > ATM6SF2GCKRIRS1ENPP1MBOAT7HSD17B13rs6834314 G/Grs72613567-ASOD2UCP2MERTKLYPLAL1FNDC5
Genes (12): PNPLA3, SOD2, TM6SF2, FNDC5, LYPLAL1, IRS1, HSD17B13, MERTK, MBOAT7, ENPP1, UCP2, GCKR
